Paper: PMC4652745
Source: Rummagene, which extracts columns of genes from supplementary tables. Genes are given as human symbols even where the study used another organism, and not in the table's order.

Column: supp_gkv526_nar-00167-met-n-2015-File011.xlsx-SupplementaryTable6-Gene
Caption: SUPPLEMENTARY DATA
Genes (87): AVPR1B VARS1 CPOX TIAM2 EDC3 AHRR POLK RARA CSRNP1 ZNF385D GNA12 ANPEP MOB3A PHOSPHO1 ITGAL TRIM69 GPR68 NAV2 HIVEP3 TMEM51 LRP5 SERINC5 F2RL3 ITPK1 CRTC1 ZC3H3 INF2 MAG SMIM3 NFE2L2 CAPZB RAD52 MCF2L GPR15 PPARGC1B STXBP4 GPX1 GNG12 ZFYVE21 ARRB1 SGIP1 HNRNPA1 GALNT7 MTURN PCDH9 ETS2 XKR6 CACNA1D NOS1AP ADARB1 NFE2 LGALS7B PTGDR2 CNTNAP2 ATP9A MIDEAS EFCC1 ALPP TECPR2 SEMA7A SLC43A3 RASA3 ADCY9 CDKN1A ARID5B EEIG1 HIC1 ITGA2B NCF4 SKI NRROS SORBS1 HAP1 PRSS23 PTK2 PDZD2 LINGO3 ARMC7 HTT RPS5 JAML INTS1 GFI1 ANXA4 EPB41L3 CPAMD8 MYO1G
